Source: Rummagene, which extracts columns of genes from supplementary tables. Genes are given as human symbols even where the study used another organism, and not in the table's order.

Genes (26): GNPDA2, SEC16B, GPRC5B, DNAJC27, LINGO2, CADM2, MAP2K5, BDNF, TNNI3K, RPL27A, LRP1B, FANCL, FTO, ETV5, FAIM2, MTIF3, PTBP2, NUDT3, TMEM160, MC4R, NRXN3, NEGR1, TFAP2B, KCTD15, SH2B1, QPCTL
Column: pone.0197843.s001.docx-0-Gene
Caption: from Speliotes et al. [8] were genotyped. Description of these SNPs is shown in **S1 Table**  BMI-associated SNPs genotyped in this study.(DOCX)  Click here for additional data file

Paper: PMC5993110
